Source: Rummagene, which extracts columns of genes from supplementary tables. Genes are given as human symbols even where the study used another organism, and not in the table's order.

Genes (21): CRABP1, ELAVL4, DCX, ANXA2, NCAPH, GPR50, DNMT3B, FBLN1, UBE2C, EBF2, INA, RRM2, CNTNAP2, ACTG2, CTSC, OTULINL, PBK, TIMELESS, GINS2, PLS3, NEFL
Column: pone.0212553.s007.xlsx-Early_Markers-Early_Pseudotime_Markers_from_Sloan_et_al_2017
Caption: to known neural cell type-specific genes in our proteomic datasets (Fig 2H; S2C Fig, **S1 Table**)  Intersectional list of perturbed proteins with known cell-type specific markers.Spreadsheet of proteins identified in our SILAC MS data shown in S2C Fig and S5 Fig that overlap with previously published gene lists.(XLSX)  Click here for additional data file

Genes (13): ALDOC, SCUBE2, AKR1C3, CLU, PTN, NTRK2, ATP1A2, SCAI, TNC, RTN1, SLC2A1, DPH2, SLC1A3
Column: pone.0212553.s007.xlsx-Middle_Markers-Middle_Pseudotime_Markers_from_Sloan_et_al_2017

Genes (17): SLC1A2, GFRA1, GPC5, ENDOD1, APOE, GSN, VSNL1, BCAN, HTRA1, PLTP, GATM, ACSS1, CSRP1, TPP1, MOXD1, PLPP3, CHL1
Column: pone.0212553.s007.xlsx-Late_Markers-Late_Pseudotime_Markers_from_Sloan_et_al_2017

Genes (9): S100A13, CSRP1, GSTM5, CPNE6, UCHL5, APOC1, SLC1A2, ME1, ALDH1A1
Column: pone.0212553.s007.xlsx-Mature_Astrocyte_Markers-Mature_Astrocyte_Markers_from_Sloan_et_al_2017

Genes (8): ATP1A2, TNC, SOX9, SLC1A3, ADGRV1, GFAP, CLU, EDNRB
Column: pone.0212553.s007.xlsx-General_Astrocyte_Markers-General_Astrocyte_Markers_from_Supplementary_Figure_1_from_Sloan_et_al_2017

Paper: PMC6383942
